Paper: PMC9365929
Source: Rummagene, which extracts columns of genes from supplementary tables. Genes are given as human symbols even where the study used another organism, and not in the table's order.

Column: fendo-13-951552.nxml--Gene_Name
Caption: the KEGG database in order to obtain any common pathways and 6 were obtained (**Table 3**)  Six pathways showing the differential proteins and metabolites involvedPYGLRAC2GOT1GPX3ENPP2PLA2G7
Genes (25): CDH5, RAC2, PTPRC, BMP1, THBS1, SPP1, CDC42, LTBP1, COL6A1, COL1A1, COL2A1, IGF2, CFD, TIMP1, POSTN, SNCA, CFL1, IGF1, CTSG, APP, NID1, IGFBP1, HSP90AA1, MMP9, TF

Column: fendo-13-951552.nxml--Gene
Caption: the KEGG database in order to obtain any common pathways and 6 were obtained (**Table 3**)  Six pathways showing the differential proteins and metabolites involvedPYGLRAC2GOT1GPX3ENPP2PLA2G7
Genes (5): RAC2, ENPP2, PYGL, GPX3, GOT1
